Paper: PMC7198491 (part 2 of 3)
Source: Rummagene, which extracts columns of genes from supplementary tables. Genes are given as human symbols even where the study used another organism, and not in the table's order.

Column: 41598_2020_64311_MOESM5_ESM.xlsx-F99_-_P0_v_P3_Down-target_id
Caption: expressed at each passage (P0 was the reference), and for each medium (Supplementary Table **S4**)  Supplementary information5
Genes (299): AKAP13 TMEM88 PRC1 TMEM220 SREBF1 DKK4 IGF1 ITM2C ATAT1 TNNC1 NASP MT1F PRMT6 SDC2 GXYLT2 ZNF532 PCOLCE MAL WSCD1 APOL4 SCNN1A PLEKHG3 FRMD3 TSPAN9 STAP2 SCD LMNB1 LRIG1 HAUS4 C8orf88 TMEM201 IFITM2 GGH PLXNB1 GBGT1 AFAP1L2 RBP1 SYNE2 TMEM178A GLDC ALKBH7 TOP2A KCNK5 HMGB1 NIPSNAP2 NPHP4 TMTC4 SMIM19 RIN2 ACAT2 BIRC5 CDKN1C KLHL29 CKS1B TMEM97 ADRB2 CHRNA5 SNRPF TGIF2 CPNE8 PPIC NPNT CA2 WDR54 GALK1 MTSS1 TMT1A TSKU TRIM25 KAT6A NUAK2 KIF20A PTMA BTG3 GUSB C21orf91 RPL36A PCCA GPC4 COLEC12 LRIG3 TENT5C C1QL1 HNRNPA3 TRPS1 SPRY1 ACBD7 RPS23 DLG3 H3-3B SLC37A4 HOMER1 TM7SF2 FOXRED2 MYO15B SVBP PLEKHG1 CRLS1 GCFC2 LRRN1 DYNC2I2 GALNT14 RTKN SLC25A13 PCIF1 SPAG5 RAB20 SMO ADGRL2 STMN1 LDLRAD3 SLC8B1 CDK1 MIF4GD EMX2 GGCT MACROH2A2 RDH10 NID1 ELOVL5 PATZ1 ZNF618 TTYH3 SEMA6D LMX1B CDH23 ZNF385A MFAP2 CDON SORBS1 EPHB4 ADGRA3 SLC25A25 FOXO1 NHSL1 MTF2 SALL2 LIMD2 WDR59 COL8A2 COL6A1 CADM1 TMEM119 EFS MAF NTN1 PIP5K1B IFNAR2 TMEM123 KCTD3 THBS4 DENND5B LRRCC1 PDZD2 SFRP1 FZD1 C2orf68 POGLUT3 LAMP3 NUDCD2 HSD3B7 KLF3 TRIM59 PPT1 CCDC28B PTTG1 DNMT3A CHKB CYTL1 PLAAT4 ARID2 CRB2 SIX5 PCDHGB7 PRPF38A SLC25A40 SHISA5 TRIB2 PDZRN3 TCF7L2 NRM TEAD4 VANGL2 CDK2 LSM2 SHF NCK2 SLC27A5 DMKN TSPAN6 SULF2 GPCPD1 ZNF423 ECRG4 SLC4A11 PTK7 POFUT4 PCDH18 IL18BP SLC12A2 CHI3L1 WLS MSH2 RAMP2 TMEM216 APOE SERPING1 CXADR UNC93B1 PAFAH1B3 ARNT2 COL6A3 TIA1 TAC3 ROM1 PTGDS CPXM1 TMEM64 SNCA INSIG1 PCDHGC3 FKBP5 WTIP GMPR H3-3A UBE2C SPON1 TPX2 ANK1 ZNF22 RNF138 FOXM1 LAPTM4B FADS2 KIF26B CHSY3 MAFB RPL39L FADS1 SMARCD1 SLC27A3 CADPS2 CD74 TSPAN15 TNFRSF25 COL6A2 SERPINI1 FBLN7 DENND2A CADM4 OLFML2B SOBP NRAS PAN2 FBL CENPF SEPTIN4 MATCAP2 CELSR2 TMEM176A SETMAR SCARA3 VHL CHST1 HDAC6 PHC1 RAB11FIP2 NIN ITPKB H1-10 COMMD2 CDC25B CEMIP2 OPN3 MEX3D KPNA2 LHFPL6 FGF9 MEX3A CDCA7L APOD KHDRBS3 SKA2 CGNL1 STXBP2 RGS5 SOCS3 PDGFB NCAPG2 MARCKSL1 GNG4 NDRG2 PTGFRN TMC6 EGLN3 CCDC14 SERPINF1 MDK TMEM132A

Column: 41598_2020_64311_MOESM5_ESM.xlsx-F99_-_P0_v_P4_Up-target_id
Caption: expressed at each passage (P0 was the reference), and for each medium (Supplementary Table **S4**)  Supplementary information5
Genes (1078): PERP CD44 PSMB5 BCL2L2 ARMCX3 RTN4 YIPF5 NAV3 PIP5K1C GIPC1 PLCB4 ETFB TCTA PTGS2 CUEDC1 CCDC9B MIER2 SPR PLAT SLC10A3 ABCC4 GBE1 RHBDF1 QPCT ITGA5 NIPAL3 DNAJB1 ANTXR2 MAP1LC3B TRIM8 SPATA18 TTPAL ESS2 TSC22D3 CYBRD1 NEK7 SHB TUBB2A ZBED2 HIF1AN LPP MBOAT7 PKIA TYW1 LOXL4 CLIP1 CYB5R1 LIN7B LOX GLRB SLC35C1 CAMTA2 EFL1 AAK1 FAM171A1 CPZ ITGB1BP1 ASCC3 SPHK2 ADRM1 OSGIN1 TPR GNPTAB SLC9B2 P3H2 CFL2 EDIL3 RASAL2 VGLL3 PYGB PRRX1 TMED9 ZSCAN18 NXPE3 PLCB1 TXNDC5 NMT2 UBASH3B DLGAP4 SH3RF1 PRR13 LARP6 PELO HMCN1 CYB5R3 CYB5A KCTD4 VKORC1 ENTPD6 IFRD1 PREPL ENOX1 MMP24OS LIMA1 FAH MYPN ITGA2 CLN5 MR1 SMAGP DKK1 CHPF NDUFAF8 PPME1 CREB3 PI4K2A TMEM263 ARHGAP22 VEGFA ARFGAP1 DDAH1 ST3GAL4 FKBP11 PGPEP1 SEL1L3 ST3GAL5 BECN1 SERAC1 DUSP6 TPBG FOSL1 ATP10D CCDC28A ANXA10 VSIR RIC8A WWC3 LDLRAP1 TUBB6 PXN HTR1D QPCTL VEPH1 MEAK7 HSF1 PLXNA3 ASAP1 ABAT TPD52L2 SERPINE1 BICD2 DGKA ADAMTSL5 CDKN2B AHRR CHPF2 DCBLD2 SCOC JOSD2 NDRG3 ALKBH6 PLBD2 GLTP VPS37A CDKN2D SLC25A30 USP53 ZNF622 TNFRSF10D H2BC21 MYBBP1A MTCL1 TRAPPC1 YAF2 GPX8 CLIC4 SPRED3 ZBTB4 MOSPD1 DPP9 RHOJ NOMO2 USP20 H2AC6 MORC4 BTN2A1 MAP3K3 WIPI2 C1GALT1 ADAMTS6 TFG ATP6V1F CALD1 C11orf68 G3BP2 SMIM29 ISLR2 ZG16B PNPO PMM1 NIPA1 NAAA DNAJB9 UXS1 ETV5 BPGM JUN NCDN ATP6V0A1 SRPRB LYN FAM174B PLA2R1 FKBP1A FITM2 PITRM1 EDA2R DOCK4 PDE11A BLOC1S2 MFAP4 WFS1 BTBD10 PDPK1 RUSC2 ARMCX6 STX1A PRSS3 DPH3 PPP1R12C LPCAT1 YIF1B EGFR ACTR1A HSPB1 CTIF C1orf216 DUSP14 TPRG1L SGMS2 C12orf75 NALF1 FICD DUSP4 SBDS KCTD9 AXL NAA10 GAS2L1 TFPI SH3BGRL3 TMX4 TBL2 EIF2AK3 SEC16A IDS CLMP PICALM MAP4 F2RL2 DST CCSER2 GATA2 UAP1 LAMA3 DNMBP PRDX1 RNLS PLOD2 CDC37 MSANTD3 REEP5 HGF TBC1D2 TSPYL1 MSTO1 TNFRSF12A UBQLN1 ANOS1 NOMO1 RGS4 MYL12A MRC2 JMJD6 RRM2B TMEM171 NCLN HMGA2 ACE EPRS1 CD9 PEA15 DDX47 GLIPR2 NUDT9 MTCH1 FLNC SLC35A3 ACOT7 PSMD8 LDAF1 FAM174A ENTPD7 MAPRE3 HBEGF BAG3 SRM MTPN CTSZ ADGRL4 NSF STRA6 FZD8 RRAS SHC1 TPM2 MDGA1 CBR1 SEC31A LETM2 MED10 SLC9A7 PRKAG2 DAAM1 DBNDD2 PIEZO2 MTLN MYL9 AP1S1 COL16A1 THY1 ANXA3 NIPAL2 SHC3 KAZALD1 SCD5 DDR2 CYLD KCNN4 IFFO1 EHD2 CTSB PTPN14 PTX3 CARS1 VIM ALPK2 CLDN1 PYROXD1 MPV17L2 SDF2L1 EOLA2 ZCCHC17 PAPSS2 FAM177A1 ANKRD42 NRIP3 TAX1BP1 CYSTM1 LRPAP1 MFGE8 ARHGEF28 STXBP1 CFLAR FGGY CACNA2D1 ZCCHC7 PPP1R18 AOX1 KLHL21 PLK2 NABP1 MCOLN2 CCDC50 YKT6 MAP6 RABGAP1L NDUFAF2 CAP1 ATOX1 GLIPR1 UPP1 PSG4 SHQ1 APBA1 NRBF2 CKAP4 ACSL4 SERP2 PLIN3 ARL1 EFR3B FAM120A KCTD13 DAB2 CROT TANGO2 SIPA1L1 SLC2A6 GSTO1 DHDDS FLYWCH1 PIN1 ABL2 PARVB BTG1 TMED7-TICAM2 RAB6B ABCC5 CHST3 FBXO33 RETSAT TMED3 SESN2 CAB39L CCND3 DRAP1 EHD3 TOR1B CCND2 ADAM23 WDR47 EME2 MAST4 WIPI1 HSPB6 OGFOD2 POFUT2 MSRB3 BLTP3B ITGB3BP SERPINE2 RAB3A ADGRF1 ATG101 S100A11 ZFAND2A PKNOX1 C1orf52 MAFG RRBP1 LPCAT2 SEC11C LMAN2L SMURF2 HS1BP3 PRR16 MRPL17 PPP6R1 PIK3IP1 ENTREP3 FAM89B CREB3L2 ZNHIT1 SIL1 MOK HIPK2 DOCK10 SEMA3A LMO2 TNFRSF10C PLPP4 ATG4D ACADVL MFSD1 BIN1 CORO2B BASP1 HTATIP2 CEACAM19 SLC39A14 LIMK1 SETD7 PLPPR2 SP140L KLC1 RIN3 SEL1L ALDH1A3 TPM1 SYNC NCEH1 DNAJB4 SULF1 SCPEP1 MARCKS NUDC STK17B STX12 LACTB PIK3R3 GOSR2 ITGAE DCLK1 SLC20A1 FAM229B GOLIM4 RBPMS FAM107B PAWR IGSF8 TAGLN3 CLIC1 ARHGAP10 IMPDH1 H2BC12L FNDC4 SELENOM LAMA4 PYCR1 GLRX EIPR1 STPG1 H2BC12 GSS GYPC CLINT1 DSTN FLAD1 PCYT1A CXXC5 CYB561D2 MARCHF4 SELENOW SCRN1 PPA1 OAZ1 PALM2AKAP2 GNAI1 HPS5 HERPUD1 CCPG1 BCL2L1 PAFAH1B1 TXNRD1 RAB32 VASP NFKBIZ MAP3K10 PAM SLC39A11 FYN RAB3GAP1 SPRY2 TCP11L1 TOM1 COTL1 AMPD3 HEBP1 CLN8 SIRPA ATP8B1 CCL2 JSRP1 UFD1 CHMP4C SCN9A PDE4DIP COX7A1 PIEZO1 SAMD4A EREG TOM1L2 TMEM233 CERCAM LDHA CTPS1 TRMT1 MAOB SRXN1 TSLIG3A GPD1L RCAN2 CPEB2 CLCA2 BTBD6 HECW2 MYADM PKM BRSK1 PXK GGA3 SLC7A1 ADAMTSL1 ARSB ASPHD1 ZDHHC18 ASNS CCBE1 H2BC5 DAGLB TRIM16 FHL1 CDR2 KIAA0513 PKD2 ZNRD2 PNPLA2 TRIOBP DUSP3 CISD1 NEGR1 KRT18 RAPH1 H4C14 MBD1 KCTD11 DENND5A TAF7 ARHGAP18 CDKN1A ANKLE2 ERCC5 H4C8 TSPAN13 ISCU DBNDD1 LZTR1 TMEM217 CCN1 KLF6 TOLLIP BDNF GFPT1 POSTN PLPP1 PPP1R15A MYO5A ARHGAP31 TNPO1 TNFRSF10A ALDOA KANK1 TGOLN2 CCNQ CPA4 IARS1 ATP6V0C COPZ2 HLCS EPG5 ARF4 GORASP2 TINAGL1 GPN1 BSDC1 LPXN SNX12 AKAP9 QSOX1 FGFRL1 QPRT GOLGA2 RND3 DNASE1L1 AGFG2 NQO1 MAP4K5 SAMD3 CCL26 FTH1 AP5Z1 ZEB2 TMEM200A THSD4 SEC22B RHOB CCM2 WNK4 LIF MRPL37 RCAN1 FBXL2 SLC25A22 GABARAPL1 NR3C1 RRP12 ACTN1 DGKI SDSL WSB2 ZYX DOK1 DCTN1 ITGA11 DAP TLR4 GRIK2 RBMS2 PDCD1LG2 CHAC1 UCHL1 ANKRD13A EXT1 VCL PRRT3 GAS6 BCAR3 CAV2 NRK POLR3H TARS1 BRI3 RAB3B FGD4 LACC1 BMPER CCDC149 RSU1 MOGS SPIRE1 RHOC SNX24 TRPM4 PRSS12 CMKLR2 PAM16 ZCCHC24 EPGN PRKACB SPATS2 TUBA4A NDRG1 KCNT2 NDEL1 EVC CYP1B1 BAIAP2 FAM219B YWHAH BHMT2 SPP1 PABIR2 SMYD3 PRKCH LUZP1 MXD4 FAS MCU FGF1 DMPK TAF13 ANGPTL4 TSPYL2 AEN BMERB1 FN1 SPEG ZDHHC9 IVL CAVIN1 P4HB ETFDH OSTF1 MOSPD2 ITPRID2 SESN3 DDX24 CHPT1 TARS3 WBP2 AHNAK ATOSB ANKRD1 IFI27L2 ARPC1B STK39 TAOK2 RAB11FIP5 SH3BP5L PRKCA LTBP2 RECK KRTAP2-3 RAB3GAP2 SRGN SPAG1 NANS RRAS2 MEF2A TANC2 CDK2AP1 SLC25A4 UBR1 DSP IQGAP1 PLA2G12A MLLT11 FST ABHD2 ADGRB2 GPRC5A DYNLT3 LMAN1 TERF2IP ABHD6 PLK3 EML1 CYB561 ZMAT3 MYPOP SMPD1 ZFP36L1 ATP6V1G1 PPDPF GADD45A SLC25A20 PPP2R5B LAMB2 ETHE1 COPS7A TRAPPC14 TRADD IQSEC2 ANXA1 TUSC2 FURIN FAM219A SEZ6L2 UMAD1 PAFAH2 EMP3 LNPK MACIR BLCAP AKIP1 MPC2 PLEKHM1 DCBLD1 SPX ARHGAP20 AVEN APOLD1 EHD1 MYOF ADPGK FKBP10 CCNDBP1 RUNX1 EPHA2 SUSD1 H2AC19 CBS BCL7B IGFBP6 PGM2L1 PCDH10 TTLL7 RGMB MRPL55 NR2F1 FKBP14 TBC1D10A POMGNT1 KCTD7 CHST12 PRR5L KLC2 ARF3 EVI5L MLEC TRIO SCFD2 CKB ARMCX2 STUB1 NEXN LOXL2 SH3KBP1 SOX21 EPDR1 CDKN2A SQSTM1 CBX4 MAPK7 GPR176 SLC7A11 PLCXD2 ERI1 CALCOCO1 TSLIG3C FGF2 SRA1 SLC25A38 THBS1 KIF3A ZHX3 DDT CALU JAK1 SLC38A12 CLTB MAP1B PKP4 HSPB8 GMIP BIN3 MRAS PODN RFTN1 MEA1 KRT7 KLF2 ACTA2 ZNF528 GRP PPP1R3C PLSCR3 SCYL1 TENT5A MAP1LC3B2 PCDH9 TLE4 KIAA0930 H1-2 MTRR PPP3CA FAM174C ATP6V0D1 LMO7 TRNP1 MFAP3L ADAM9 LYPD6B ATP13A2 YIPF3 NECAB3 RASSF8 STOML1 CAP2 EEIG1 PGM1 PDE5A DRP2 HABP4 PLSCR4 ZNF274 CPEB1 TNFRSF11B VOPP1 MGLL CENPT KIF1C PRPS1 IFT54 RTL8C LIMK2 ITGBL1 FADS3 YWHAQ SWAP70 JCAD APCDD1L GALNT5 DOK4 GALNT7 GPRASP2 FAM114A1 HMGA1 DAPK3 TGFBR2 ME1 ADI1 HFE RMDN3 ACOT9 GPC1 TSPO CPPED1 STC2 GLCCI1 SACK1G CCND1 PCDHGA4 DNAJC5 KIF3C NPTN EDEM3 AKT1S1 VMO1 PHLDA3 EBNA1BP2 DCUN1D3 TSC22D4 ACTB MCFD2 LIPA IKBKG RASSF1 PINK1 EAF1 CDC42EP3 SLC17A5 INF2 RNF103-CHMP3 UBXN8 ATP6V0E1 GOLGA3 SLC17A9 COMP ALDH3A1 TAGLN MAGI1 NLRP1 LRP3 ASPH RPS6KA4 NOMO3 GNPNAT1 FLNA C11orf24 NFE2L1 PCGF1 CAPN2 SARAF PSMD2 NOL6 TMEM182 GRPEL1 HGS PDLIM7 TMEM175 BDKRB1 PRSS23 TALDO1 PVR PGAM1 SAR1A NDFIP2 EVA1A MAFK RANBP9 ESM1 PICK1 CTU2 NPAS1 ARL6IP5 MAN1B1 CSRP1 HMOX2 SIX2 SPAG9 EXOC6B MITF ACTR3 RTCA ASB1 LAYN MYO1E PMAIP1 LRRFIP2 LIN37 PCNX1 ADIPOR1 SEPTIN9 PFDN1 MAP1A DLG1 PRNP APMAP PXDC1 VAT1 FCHSD1 FTL DPP4 CLCF1 WDR1 MICA SAT1 EPAS1 TIGAR KRT19 IGF2BP3 MARK1 ATG4A NFASC DDA1 FANK1 ENC1 TMEM41A HDAC11 SLC1A1 LASP1 BICD1 GBA1 CD151 MBNL1 MET

Column: 41598_2020_64311_MOESM5_ESM.xlsx-F99_-_P0_v_P4_Down-target_id
Caption: expressed at each passage (P0 was the reference), and for each medium (Supplementary Table **S4**)  Supplementary information5
Genes (998): ABHD17C PAN2 POU3F3 BACC1 PLXDC2 PIK3CD YEATS2 ALYREF DYNC2I2 ZCCHC3 FUOM RNF2 STAT3 HSD3B7 DEK SSRP1 PHYHD1 RAB17 HNRNPA1L3 DCLK2 NUP160 SLC4A11 USP3 PDPN TMC6 SERPINF1 BTAF1 SMAD6 CD24 NUDT3 PTGFRN NOP53 IL13RA1 CCDC126 CEMIP RPL3 GCHFR KIAA1549 HIF1A RAB11FIP2 NSMCE4A RPL21 NFIA NUP37 CDC20 LAPTM4B SERPINB9 PRR3 ARF5 SUSD2 FCGRT ADNP TMEM160 SMC3 LRATD2 BAHCC1 TPT1 CD302 RPL7 SLC25A29 CLDND1 CDK1 MYO15B CCDC97 NIN ERG RSBN1 CISD2 BTG3 APOD GALNT14 SH3BP4 SNX14 TMEM268 AGPAT5 PC TMEM176A MARCHF3 MGME1 CDKN3 SELENOP MAN1A1 PCP4 ZNF280D EXOSC9 RASSF3 ZNF644 CRAMP1 ARPIN ZNG1B TNNC1 NAT14 LIX1L CADM1 SCNN1A RPL39L MIMS2 NR2C1 FAM76B TSTD2 ZBED5 CDON MMP17 POLR2M RNF213 PBXIP1 DBP GNG4 UNC93B1 SGPL1 PSMB9 FHIT FGF13 RPL26 HMGB1 COQ10A DISP1 PARP1 CEBPZ WDR35 SLC8B1 MAL TIA1 AXIN2 AK5 C21orf91 ALKBH7 SMC5 AUTS2 CNOT6 FJX1 FZD1 CHI3L1 POFUT4 GDF5 PCDHGB7 PITX2 TMEM8B IFT81 CBX3 THBD FAM110B KRR1 BIRC5 LACTB2 DEAF1 ZNF3 ZFP62 TMEM97 SLC27A5 HDAC6 DAAM2 ZNF710 MLLT10 WTIP SMARCB1 FBL EDNRA ETV6 SIPA1 BEX2 CCNB1IP1 NECTIN3 SNRPE FSBP CEBPD CD58 TOP2B SMIM19 POGZ TSPAN6 SLC12A2 UBTD2 MED28 PANK3 PIM3 IL10RB SEPTIN4 RIN2 MACROH2A1 PCDH7 ANKRD10 CDKN2C SYNE2 OLFML3 TBL1XR1 EDNRB CXADR COL6A3 PCOLCE GMPS SEMA6D TSEN15 PSME1 RFC4 SCARA3 ZNF776 NUAK2 MAML1 LAMA5 SORBS2 PCF11 ACYP1 ALDOC MAP4K3 RPL39 SV2A ELF2 DCAF15 RNF13 FMR1 LYRM4 OLFML1 COL6A1 CTCF TGFB2 LSR UBE2C TSPAN9 TRIM59 TGFBRAP1 CLK4 RBM7 PDGFRB EFNA1 TLR2 CPXM1 CREBBP BMP3 SCD NIPSNAP2 CDC42SE2 AASS SMARCAD1 CRLS1 IL18BP BGN RBMXL1 ST6GAL1 CRB2 SH3BP2 TOP1MT TBC1D5 C1RL FOXM1 SPRY1 TCF7L1 NRM LRRCC1 CDKN1C ADGRA2 MAP3K5 ITPR1 LONRF1 SLC2A1 OSMR KAZN CHKB TAC3 ENPP1 ZSCAN2 RPS9 NREP THAP11 MYEF2 ZNF417 MAP2 PODNL1 MED4 ING4 STK32B NCAPD2 TSKU C4B KHDRBS3 TRAF4 GPC4 PCDHGC3 SOWAHA EFNA4 TBX2 ARHGAP12 SHMT1 ARGLU1 TOP2A JADE1 TMEM123 LBR APOE SLC37A4 PTGDS MAF HNRNPA1 PTMS WNT5A ECRG4 TMEM220 KLHL29 CASP3 ZBED1 ADSS1 TYMS DNAJC17 PCLAF ITGA9 NUMA1 ATAT1 MTERF2 CIB2 ARNT2 SIAH1 CENPU PLD2 CADPS2 KCTD15 MARCKSL1 MCMBP ATAD2 PTMA RBP1 TEAD4 TBCA TENT5C PIP5K1B CGNL1 SERPINA5 HNRNPF INSIG1 EFNB3 TIFA DUSP23 TGFB3 GAB1 LIMD2 FAAP100 EIF3L GLDC NATD1 DDX31 XAGE2 CCDC57 SLC36A4 PDZRN4 GOLGA7 TNFRSF25 DLG3 PLD1 NRAS RPL10 TMPO GPBP1 RMND5A TCF4 KBTBD2 RPL10A GPC3 SMARCA5 RUNX1T1 MCM3 PLEKHH1 EPC1 ARID2 SNX4 ATXN1L PLSCR1 PDZD2 PRC1 RBM38 NHSL1 ZBTB7C FOXC1 CASD1 PAFAH1B3 MIS12 FABP5 PRMT6 BKGD CNOT6L EGLN3 CTDSPL BRIX1 REV3L SEMA4B FNBP4 AKR1C1 TRAF5 H6PD ANGPTL7 PATL1 FRMD3 PXMP2 FGFR2 FGF10 ADGRA3 CYTL1 TMEM132A SLC25A6 IMMP1L CENPF PCMTD2 SIGIRR RERG INIP CHRNA5 GLE1 ADRB2 TM4SF4 KIF20A PROSER1 ACAT2 CHD1 PRR11 SMC4 LSM14A APLN HNRNPA3 TCF7L2 SPON1 PRDM2 TRIB2 TIMM9 NPHP4 ALDH7A1 RAB20 OLFML2B ARL5A IL11RA MEGF10 LRIG3 IFITM2 KDM4B AEBP1 SNED1 DNMT3A CPNE1 SIX5 PCDH18 WASL H2AZ2 SULF2 ERCC4 HMGN2 AQR RAP1GAP RAB3IL1 SVEP1 NAP1L1 PHF10 ANP32E ANGEL2 THAP12 CHSY3 H3-3A PPWD1 RPL9 RBIS TM7SF2 MREG GGA2 SERINC5 TIAM2 PPIC STRBP CSRP2 PRPF40B CYP27A1 SERPINI1 POLD3 SERPINA3 TMTC2 TMEM68 IFNAR2 MDK PIBF1 BCL6 ZFP36L2 RPS20 ANAPC16 RNF139 LHFPL6 BMPR1A N4BP2L2 SLC25A25 CRLF1 CLK2 ETS1 TFAP2B MACROH2A2 SINHCAF NARF TWIST1 COA5 PHF2 MAN1C1 APOL4 SMCHD1 PHLPP1 KCTD3 TSPAN15 KIF26B OSTC CYYR1 HMGB2 GSDMD ZNF618 MAGOH VLDLR GALK1 ZSCAN9 RAB11FIP3 ZNF22 UBA7 TAF1B TSN TRAM1 SLC6A6 PNPT1 ETS2 B4GALNT4 CLMN OTUD4 SKP2 ZNF785 FAHD2B CRY1 NUP54 TGIF2 MIER3 NPNT CSGALNACT1 CAMK2N1 CCDC117 ADAM17 GLB1L CDC42EP5 WLS ERCC8 NCBP3 SLC22A17 ZBTB1 ANK1 WDR82 KIAA1217 VWA5A KAT6A CHKA CHST1 RASSF2 CLK1 XXYLT1 EFTUD2 HEXD MATCAP2 H3-3B PDGFB SOCS2 MIS18BP1 LRIG1 ANLN PCSK6 NUDCD1 SMO ZP4 RAB11FIP1 SENP1 KPNA2 GPCPD1 CHST14 THBS2 MT1F NUP58 KMT5B BRD1 RPS23 GMDS DNAJC18 B4GALT1 POLD1 SPATA6 ZNF740 CFAP97 FGF9 TMEM119 SRPX SAFB SLC39A1 RDH10 MAPK4 FARP1 ROM1 SLC25A40 NID1 PPM1E ATP1B1 SDC2 DENND5B PPT1 SPAG5 RAMP2 RRM2 POLR2G NEDD8-MDP1 C14orf132 NNT SNRPF ATAD1 SOX12 NMI COL12A1 MFAP2 SEMA4C XRN2 WSB1 LAMP3 MAFB RPL36A CACNB4 ERF TMCC3 VPS54 ARHGAP29 DHFR COL4A3 NUCKS1 ABHD17B PSIP1 REPS2 BRD3 ALDH1A2 PELI1 EIF4B PRPSAP1 CKS1B SUCO TRPS1 POU6F2 CDK14 CNTNAP1 OGDHL LPCAT4 TMEM178A PPP4R3B BLMH RSBN1L CDH23 TULP4 ACSL3 ATF1 GTF3C4 ELOVL5 NUP85 TMEM64 TMEM88 PANX1 MSH2 WWC1 RPS3A HMGB3 CTDSPL2 DERA MED13 MEX3A STON2 SH3BP1 NDNF NASP CLPX TSC22D1 SPTSSA TULP3 CPQ ALCAM IFITM1 MYLIP SBNO2 ZNF33A COL8A2 CFI SNX30 PTK7 HNRNPD STMN1 LMNB1 FOXRED2 RNF150 MACROD1 MIF4GD FBLN7 CDC25B ARL6IP1 RBM5 SLC20A2 DENND2A TMTC4 ZNF385A PLAAT4 TAB1 CPVL SKA2 ZNF84 CCDC28B SEMA3F ERMP1 FKBP7 DUT PAIP1 MEX3D SREBF1 FOXO1 EPHB4 E2F5 C8orf88 HOMER1 CAPN6 HAUS4 FXN BCL3 ZFHX4 NAA40 SUZ12 TFAM EEF1A1 EGFL6 MLLT3 FADS1 IREB2 SEMA3B PLPP3 NR1D2 ARVCF CELSR2 AQP1 ADGRL2 NCK1 RPL34 RTKN PNISR SALL2 SOX4 NDRG2 CENATAC NCAM1 ZNF581 DNM1 HPF1 VHL C1QL1 MATN2 NHSL3 MIX23 INTS7 ZNF292 SMC1A THBS4 DTX4 CA2 PHC1 MTF2 NFATC3 NCK2 FAM169A CIRBP ZNF395 CEMIP2 PRPF38A WASF1 MBD3 ARL6IP6 RORA MIDEAS CHSY1 TMEM94 ZNF770 SOCS3 PBX1 BCL2L11 GABPB1 SFPQ PRDM5 PTPRS PDZRN3 GEMIN2 CDK2 CCNG2 RAPGEF1 TMT1A CD74 GGH PAXBP1 AFAP1L2 ETNPPL EMX2 CFB NIFK LRRN1 ZNF362 COMMD2 RPL5 SIRT1 GMPR NUDCD2 GLCE GCFC2 PAQR8 TGFBR3 DPYSL3 EFNA5 CDCA7L PLEKHG1 SERPING1 NUP107 CYRIB SNX5 HYAL1 PABPN1 C2 FGD1 EIF3E CD248 OPN3 SFRP1 POLI GUSB KIFC3 SLC25A13 NHLRC3 THRA NSA2 GGCT CD83 DDX17 RBBP7 CTDSP2 IGF1 ARSL CPT1A RASSF4 RAB30 ARHGAP11A KLHL5 ZNF423 C2orf68 LDLRAD3 ACBD7 TTYH3 CCDC14 SORBS1 SEC11A WDR33 RPS2 POGLUT3 SHISA5 HOOK3 SMAD1 CDKN1B BTF3L4 LOC102724594 RPS4X PLXNB1 CASP7 PHF14 HNRNPDL ANP32B ATP1A1 TTC19 COL4A4 RBMX PKNOX2 NYNRIN WDR54 DMKN COL6A2 PCIF1 STXBP2 GTF2IRD2 IRF2 CEP57 PMS1 CADM4 SEPTIN8 ICAM1 SOBP KLF3 ITM2C SLC27A3 EIF3F MYH10 SNCA IFI16 XYLT1 NCOA7 ZMYM2 B3GNT7 CPNE2 LMX1B ABLIM1 FADS2 CCNB1 NFATC4 IDH2 PRPF39 RPS8 SNN FKBP5 C4A ITGB4 NTN1 NRGN ZNF521 CPNE8 PCCA ARG2 EFS PPIL3 MXRA8 GXYLT2 SPINT1 RPS15A LRP4 RCC2 TPX2 GNA13 PRKRA EBF4 RPS6 TP53I11 ZNF33B SVBP SMARCD1 ATP5PO WDR27 SMAD5 SLC40A1 KCTD12 DENND2B TCF3 PLK1 MMAB COLEC12 RNF138 MRPL39 RBM17 H1-10 TAF11 SHF STMP1 PDGFA DIP2B CA14 TMEM101 SERTAD4 FOSL2 VANGL2 ITPKB USP28 TMEM204 USP1 LSM2 DVL2 KYAT3 FBLN1 ACTMAP C1R CLEC2D CHST6 COX7C GLT8D2 DYNLT2B NUSAP1 CHAMP1 LSM8 KCNK5 BCAM ZNF189 MSH6 TMEM130 SETMAR RIF1 IFITM3 RASL11A EML4 PDPR ADCY3 DRC11 LSM5 STEAP4 PATZ1 CHRNB1 OBSL1 RBM12B AKAP13 WDR59 QKI MSL2 PTTG1 EPC2 MAGI3 RFLNB

Column: 41598_2020_64311_MOESM5_ESM.xlsx-M5_-_P0_v_P2_Up-target_id
Caption: expressed at each passage (P0 was the reference), and for each medium (Supplementary Table **S4**)  Supplementary information5
Genes (135): MEGF6 EPGN PALM2AKAP2 TNFAIP8 PLEKHM1 CCND2 PVR CDKN2B CADM3 SEZ6L2 RUNX1 MAP1B SLFN5 CD14 ANPEP VASP ASPHD1 KCNE4 SLC9B2 MAPK12 MRC2 MEIS3 DAPK3 PTX3 ALDH1A3 MSN PLAT DST PHLDB2 ACTN1 F2RL1 LAMC1 ALDH3A1 JAG1 RBPMS FBLIM1 FIBIN NRP2 GNAI1 ANKRD50 VGLL3 FHL1 SRGN DIRAS3 GDF11 ITGA4 S100A11 SESN3 TNFRSF21 PLAU SLC7A6 HMOX1 CCNQ SCG2 UCHL1 GMPPA WBP1L C1QTNF1 TBC1D2 COL5A1 SQSTM1 KLHL21 PEAR1 PLA2R1 ARHGAP10 NDRG1 FXYD5 JUN HOMER3 TGFBI CHPF2 SNTB2 CDKN2A ITGA2 UBASH3B CSRP1 LAMB2 TPBG SPTBN2 EFEMP1 ANXA3 PPME1 FADS3 PLS3 FAM114A1 DCUN1D3 SAMD14 PLK2 PRR5L MBOAT7 PHETA2 PDCD1LG2 MGST1 ARSJ CCDC102B DCBLD2 SERAC1 UAP1 AP1S1 NABP1 GLIPR1 CCND1 PKD2 MAP4K5 SERPINE1 LOXL2 MT2A CCL2 CAVIN1 S100A10 TUBB2A SGMS2 GABARAPL1 TNFRSF11B ITGA5 FKBP1B COL1A2 OSMR WNT7B CD151 CLIC4 DCTN1 PCDH10 CDC42EP4 EIF2AK3 DKK3 SHB P4HA3 FSTL3 HSPB1 BIN1 SERPINE2 TAGLN CDC42EP1 TGIF1

Column: 41598_2020_64311_MOESM5_ESM.xlsx-M5_-_P0_v_P2_Down-target_id
Caption: expressed at each passage (P0 was the reference), and for each medium (Supplementary Table **S4**)  Supplementary information5
Genes (117): NDRG2 PPARGC1B ANK2 LIX1 AJAP1 NPNT ATP6V0E2 CYP1A2 PLEKHG1 KHDRBS3 RAB11FIP4 MYO7A PTPRO RASGRF2 LUM TAC3 PSAT1 PELI1 ZNF423 GHR TMEM88 RAP1GAP MTUS1 ALDOC GSTM4 MAN1A1 SERPINI1 CDKN1C MYMK AMT ZNF385D DENND2A FXN IGF2 SYT13 ACSS3 CA3 TNNC1 DMKN GFAP NMNAT3 F13A1 NRXN3 GMPR APOL4 PLCE1 NTAQ1 SLC35F3 MBOAT2 ANK1 DENND6A REPS2 GGT7 PCOLCE PSTPIP2 ALDH7A1 OGDHL HYAL1 NECAB1 TMEM45B CHSY3 TXNDC16 RSBN1L ABI3BP FAHD2B MRAP2 HIRA LSR MYO15B TUB LMNB1 PTPRU PLCG2 FNDC5 KLF3 CCNP KATNAL2 AQP1 RAB20 GLDC HOMER1 WNT8B FGFR4 SLC19A1 KDR WWC1 THBS4 DHRS11 C2orf72 ARRB1 SIRT5 KAT6B DGLUCY BEX2 TBX2 CEND1 GPD2 TAFA5 ABLIM1 MYLIP SORD METAP2 ACOX2 WNK2 PHGDH AFAP1L2 ARHGAP42 COL6A3 SEMA6D SOBP RGS7BP PRTFDC1 NPHP4 CXADR GOT1 SORL1 PDGFRB

Column: 41598_2020_64311_MOESM5_ESM.xlsx-M5_-_P0_v_P3_Up-target_id
Caption: expressed at each passage (P0 was the reference), and for each medium (Supplementary Table **S4**)  Supplementary information5
Genes (639): MAFG ETHE1 WDR47 STC2 ACOT7 PRSS12 CMIP GLIPR1 TP53I3 TGFBR1 LRRFIP2 VAT1 FAM107B MAP4K4 CDC42EP1 IL4R DTX4 MYOF PROS1 CTNNAL1 NRP2 JUND POLR3H HSPB6 AP1S1 LGALS3 CBS TFPI2 SLC16A3 SLC7A5 MRTFA RCAN2 SGMS2 TBC1D19 C12orf75 ATP9A IDS DHRS7 WFDC1 UCHL1 PLOD2 DBN1 DUSP5 PISD RASAL2 TRADD TTPAL PRSS23 CERCAM ARHGAP18 UST CCNYL1 NADK NABP1 ARHGAP10 PLEKHM1 CAPG GABARAPL1 SIL1 DAGLB SLC9B2 MAP4 SNX24 SLC7A6 RIGI ITGA4 SESTD1 SH3PXD2A GALNT1 PCDH10 LHFPL2 OSGIN1 CCDC6 ST3GAL5 PRR16 DKK3 MYPN LURAP1L GPRC5A NAB2 TSPO S100A11 MARCKS SEZ6L2 RFTN1 PEA15 BTBD3 VAMP4 PRPS1 PLAU MLLT11 HMOX1 SH3KBP1 WNK4 ID3 ID2 LDAF1 KLHL21 RHOG ITGA5 CCDC80 TTLL7 CCPG1 PAPSS2 SLPI OSBPL10 RAB32 HFE RCN1 LARP6 DYNLT3 RAB11FIP5 EMP1 SRXN1 PYGL SERPINE2 FIBIN EML1 ADIRF NDRG1 ATOSB ETNK1 PI4K2A CADM3 PIR FBLIM1 NNMT BASP1 TMSB10 HTR1D CLCA2 SERAC1 SLC22A23 KPNA3 RRAS2 TXN SCD5 NHERF1 NBL1 DCUN1D3 EPAS1 FAS TPBG SEC14L2 ATP6V0E1 FSTL3 DHCR24 CREM TXNRD1 CHPF2 NF2 SLC41A2 SDC1 CSRP1 NEK7 ALDH3A1 PIK3R3 OSMR H2BC12L SVIL MCU DST TGFBR2 DCUN1D4 HSPB1 CITED4 GAS6 PKD2 SCPEP1 NFKB2 GNPTAB HEBP1 C1GALT1 ZNF528 LYPD6 ESYT2 TUBB2A CD14 ME1 EXT1 GFPT1 NBPF14 FADS3 H4C14 VASP DYNC1H1 KRT7 NUCB2 MXD4 DNAJB14 FEZ1 GUCY1A2 BCAR3 ITGA1 MAFF TNFRSF10D MFGE8 SEPTIN9 RAB23 PLS3 PLSCR4 USP53 MET PRDX1 AOX1 SLC26A2 SPEG PLXNA3 ENTREP3 HTT PML ISG15 SAMD14 DRAM1 FAM177A1 ASPHD1 STAT6 ACTB DDAH1 SPIRE1 MMP12 FTH1 LRRN3 CHPF AKR1B1 KLF6 MFAP4 SRGN FBXO10 TNFRSF21 TALDO1 ARSJ BPGM SWAP70 CHPT1 GNG12 SDC3 CAMK2D TNFRSF11B EMP3 UBE2H PLCB1 MME EPG5 AMD1 ATP11A COL5A1 ARHGDIA FZD7 ANXA11 PPM1H SCRN1 PRKCH IFNGR1 DZIP1 PHLDB2 P4HB PTGS2 FERMT2 CYP1B1 PDCD1LG2 ACTN1 GAS1 TMOD3 SLC1A5 NEXN DLG1 DAB2 S100A10 CPA4 S100A13 TAGLN MAP1LC3B2 NPR3 CCND2 TNFAIP8 RRAS PVR THBS3 AKT1S1 HOMER3 LPAR1 KIFBP LGALS1 DCBLD2 BAZ1A AHNAK CDKN2B HBEGF RALGPS2 IGFBP6 TIMP1 PSG4 FHL1 BIN1 FAM89B SUSD1 VCL H1-2 NCS1 PXDN PLK2 DSE VGLL3 LAYN FYN SLC16A2 CXCL1 CLIC4 ALPK2 VEPH1 PLEKHO2 ATP10D PIEZO2 MBOAT7 JOSD2 PEAR1 DGKA CORO1C SLC19A2 LDHA EEA1 SLC75A1 GBP2 NCEH1 PYGB SERPINE1 GRP SLFN5 MYOC C1orf216 COL1A2 ANXA1 MTURN SEMA3C MAPK12 PDGFC GLS DPYD IGFBP4 P3H2 NCDN CD82 KCNT2 STRADB PPP1R3C CDC42EP3 TMEM250 FXYD5 MRAS FOSL1 SMURF2 DUSP4 FN1 LIMK1 NIBAN2 PLBD2 CDC42EP4 FAM13B HEATR5A QPCT BHMT2 MBP G6PD RTN4 CCN1 CPEB2 RND3 CAVIN3 DUSP1 PPP1R12C KIF3C NAMPT CALU IGFBP7 ITGA6 LTBP2 MAP1B UPP1 LOX CLIP3 PAM CTXN1 PALLD FLNA DKK1 VIM LPP CMKLR2 OAZ1 NUDT4 F2RL2 ATP11C ANKRD50 CD151 TUBA1A GPR176 CD248 SCG2 ADGRB2 TNPO1 PIGG FKBP1B P4HA3 TES UGP2 ADAMTS1 AKR1B10 MGST1 STK17A RTCA FBXL4 CYB5R3 TAF13 ARSB SOCS2 F2R ARF4 RECK ATP6V1E1 LACC1 STING1 FAM114A1 TPM2 LPCAT1 H2BC5 SAMD4A ENG NDST2 CALD1 PERP DUSP10 IFI27 BAMBI ATOH8 ALDH1A3 CLIP1 JUN LIMA1 ALDH3A2 HERC4 RSU1 CNTN3 CAP1 PPME1 NFE2L2 METTL8 SGCB LAMC2 THBS2 CD44 RHOC PARVB LYPD6B ABCC3 CYLD ITGA2 RTL8C DIRAS3 RBPMS PJA2 BDNF UBASH3B KLF5 GBP1 PRNP ITSN1 STK38L PDE5A MCAM NPAS1 SYNC LRP12 EFEMP1 MGAT5 ARL6IP5 IFIT2 TUBB6 CD55 RUBCN GLIPR2 MEIS3 PALM2AKAP2 MVP PELO TRIO DPYSL2 CDKN2A TMEM200A TGM2 NRK CACNA1A PTGES MYL12A COPZ2 RGS4 SNTB2 TAGLN2 MCOLN2 DNAJB4 ATP2C1 PRRG1 GNAI1 IQGAP1 TMED3 CAVIN1 S100A16 DSTN GDF11 ENAH DAPK3 INF2 ACKR1 UTRN CXCL8 ANKRD6 PLA2R1 OPTN RNASE4 SPTBN2 MBNL1 BOC ZMAT3 ABCC1 RIPK2 ARHGAP22 LIPA TNS3 ACTA2 DCTN1 PIP4P2 RNF144A PRKACB DPY19L1 IFI27L2 PPA1 PDLIM7 H2AC6 PTX3 TSPAN5 FLNC ITPRIP PRR5L CLIC1 CCDC9B STMN3 RIC1 PPP1R18 TLR4 CUL4B ANXA3 MAOB MEGF6 AFAP1 CYBRD1 ATL1 BMPER GYPC PIK3IP1 CLMP NLRP1 PPP3CA CLCN3 MTHFD2L TPM4 TMEM14A PCNX1 SQSTM1 EPGN CROT SH3BGRL3 PHLDA2 SAMD9L ACTR3 SESN3 TRPM4 TMBIM1 DMPK CNTN1 MYADM CDC42BPA CYB561 ERCC6 TNFRSF12A ACSL4 FTL ZG16B OCIAD2 GADD45A SERPINB8 GATA2 TBC1D2 LRRC32 PTP4A1 ACOT9 CCL2 L3HYPDH AGPAT2 CD59 AVEN SHB AP1S3 DAAM1 CLINT1 LOXL2 ZHX3 CCND1 LPGAT1 SAT1 GAB2 SNAI2 AZI2 EPS8 UAP1 TFPI PRRX1 KIAA0930 PLIN2 MYO5A IGF2BP2 ARHGEF37 SYNJ1 KCNE4 TGFB1 CTTNBP2NL MAP1A S100A6 EHD2 C1QTNF1 EML2 PRKAG2 FSCN1 CAV2 NQO1 SIRPA RAB10 AVPI1 PLAT CLDN1

Column: 41598_2020_64311_MOESM5_ESM.xlsx-M5_-_P0_v_P3_Down-target_id
Caption: expressed at each passage (P0 was the reference), and for each medium (Supplementary Table **S4**)  Supplementary information5
Genes (666): FOCAD CSRP2 SERINC5 CDC20 VLDLR ENO3 PTPRU ECSIT MYO15B CFI CKB TNNC1 EDNRB PARD6A APOD SLC19A1 MCM5 DTYMK STARD4 GOLT1A LMNB1 POLA2 CCDC24 ACAD10 TMEM45B ADCK2 PPARGC1B NMNAT3 MLLT3 PAFAH1B3 PPARA TMEM97 SLC23A2 PTTG1 LSR PTGDS EPHX2 ACSS3 PTMA ENPP5 DNM1 HLA-DPB1 DONSON ARRB1 RSBN1L H2AX FUZ MKI67 PWWP2A SHCBP1 SGF29 GTSE1 LUM DYNLT2B NEMP1 ADGRA2 PLEKHH2 PDGFB CTDSPL DHRS13 EPHB1 PDGFA TJP2 PODNL1 CCDC57 BUB1B IFT27 NIFK UNC93B1 CDKN2C RGS9 ATP6V0E2 LYRM4 GUSB AMT NECAB1 PCNA TYMS RFC4 EMX2 NASP ABHD14A ZNF521 C8orf88 SCD KCNK5 KRT19 CCDC28B PAN2 GPX3 PBXIP1 ATP11B CHST1 SLC29A1 RAB11FIP2 AXIN2 PAGR1 SFRP1 TMEM204 CD74 RGL1 MCM4 NATD1 NCAPG2 AUTS2 TENM3 PDZRN4 C2orf72 ARID2 CPT1A GLIS2 TMOD1 NREP PTPRO SENP1 WDR54 ACYP1 KIF23 THEM6 HYAL1 HYI CCDC8 BHLHE40 RAB11FIP4 RARA SMC2 CCDC141 TPRN ARRB2 CHSY3 CA14 PPIP5K1 CPNE2 SOBP AFAP1L2 SERINC2 DLGAP5 PRTFDC1 BCL7A SLC26A4 SPATA6 FOXRED2 CDKN3 SHPK ECRG4 WNK2 CDC42EP2 PHLDA1 EPB41L1 NEBL CDKN1C CDK1 PRR11 TARBP1 TIAM2 LRRCC1 SLC22A17 ATP6V1G2 RASSF2 MAGI3 RFC5 FNDC4 SBF2 GLCE PHC1 CHKA PDZRN3 CGN PEX6 C17orf58 KLHDC8A OGDHL HOMER2 PRKCD ALDOC RGS7BP TGFB2 SCNN1A FGF11 OLFML2A PMS1 TRIM62 NEDD9 BMAL1 RAB11FIP1 POGZ IMMP1L ENO2 BCAM TLCD2 MAD2L1 FAM169A HADH SPOCK2 TM4SF18 FAHD2B KDELR3 ANLN SOCS3 HMGN2 NR1D1 KIF26B ATAD2 SORL1 APLN CXCL14 AQP1 CLEC11A CLDN11 ATP1B1 COL6A3 HOMER1 GSTZ1 ITPKB SREBF1 MACROD1 PLEKHG1 TSKU ACER3 SPRY4 FGFR4 ZNF22 ZNF362 GOT1 BGN IFITM2 ADRB2 METAP2 RBP1 SLC46A1 FOXM1 THBS4 TMEM130 C1QL1 ARL6IP6 CAPN6 MED12L GFAP GLT8D2 HAAO CDK2 EHHADH CHST14 KIFC1 FBLN7 CKAP2 NUSAP1 ROM1 KHDRBS3 DHTKD1 SLC24A1 SNX30 TPX2 FANCI ISOC1 HIRA TMEM64 SORT1 SLC18B1 PIP5K1B SLC25A1 LRRN1 PPP1R3E BUB1 PLCG2 COPG2 ZFYVE19 AKAP13 PRKCZ ARSD KLF3 ARHGEF26 FADS1 KAZN ALDH7A1 TOP2A PER3 PRC1 MCM3 FAM110C ACY1 SAMD1 CENPF DENND2A ZWINT RBM38 XAGE2 TOP1MT GGH IDH2 DENND1B DNAH8 FRMD3 PSRC1 SEPTIN8 CLEC2D LMNB2 CGNL1 GAS2L3 CASD1 KIF2C MCM2 ZP4 ARNT2 STXBP5 ALPL PLEKHG5 NTAQ1 ZNF423 CBX7 STXBP2 TMCC3 TRAF5 KDR NDRG2 TMTC4 KISS1 POU3F3 PHYHD1 SORBS1 USP1 CA3 FXN KLHL29 FADS2 MAN1C1 TMPO KATNAL2 COQ10A N4BP2L1 CLN6 GPSM1 SOWAHA DNAJC18 SEPTIN4 KCTD6 SERPINB9 ZNF710 AJAP1 ABLIM1 RPP40 MELK H2AZ2 APOE MEX3D STMN1 MTHFD2 TMPRSS3 SHF GMPR PELI1 IQSEC3 SH3BP4 ARHGEF6 F13A1 ABI3BP MYO19 SLC16A12 CIMAP3 MCM6 DNMT1 LIG1 MTUS1 GSTM4 WSCD1 PLD6 ZNF385A MAL FAM20C MYO1D HMGB2 DHRS11 PSTPIP2 KIAA1549 TRIM59 DGLUCY NPNT PLD1 SLC25A10 ABCA7 GGA2 GPD1L NUCKS1 NRXN3 CRB2 CKS2 IGF2 LHPP TSN MREG LHFPL6 NIPSNAP2 EPM2A INAFM2 CCDC14 BCL2L11 HEG1 RIN2 INSIG1 TGIF2 RASA4 NR3C2 XPO1 RASGRF2 SORD C22orf39 TBX2 TXNDC16 CHCHD10 NCAPD2 TMC6 PEMT GDPD5 LDLRAD3 FUOM MCM7 PCLAF COL1A1 RASL11A ALDH1A2 PNMA3 ALX4 BDH1 CENPU CCNB1 APLP1 HDAC9 RRM2 ANGPTL7 POLD3 LSP1 PCDH18 ADGRA3 CKS1B PXMP2 RIC3 LIPE TTC39B TMEM178A CHRNA5 MYO18A PRMT6 THOC6 SKP2 RAB20 PCCA RERG LRIG3 ANKRD9 SCARA3 BEX2 POLD1 MBD3 NPHP4 FMC1 SYT13 PHF7 TK1 GCA FNDC5 UNC13C COLGALT2 CCNB1IP1 SLC27A5 DAB2IP ARVCF TM7SF2 ORAI3 MAN2A2 RTKN TACC3 HAGHL POFUT4 EHD4 MAN1A1 AURKA TEF MYLIP WWC1 RAB38 OLFML1 SYNE2 HIRIP3 CDC6 DNAJB5 ATP1B2 FEN1 SV2A FRY ENTREP1 C14orf132 BMP3 UBE2C PLK1 SPINT1 PPM1E REPS2 PCOLCE PPP2R3B CHRNB1 NDRG4 MSH2 NSMCE4A COL8A2 SMC4 PDGFRB FAM221A ANK2 TNFRSF25 ACBD7 SALL2 LIX1 TNNT2 SUSD2 C2CD2L KCTD12 PSIP1 DMKN SERPINI1 SLC43A3 MYO7A PPP1R3G HPCAL4 LRIG1 PSAT1 NPBWR1 LYSET COLEC12 CA2 APOL4 CCNP ARPIN FGFR2 NOP53 FOXO1 CYP1A1 BIRC5 OSBP2 SLC4A11 SLC20A2 MECR GGT7 TEAD4 DAAM2 NTN1 PDZD2 ARHGAP42 ZNF770 PHF19 MPP1 TIPARP TMEM220 HIPK1 TMEM88 CYP1A2 GLDC OLFML3 RAP1GAP KPNA2 PDE7A FGF13 ITIH3 FAM181B TMEM223 LZTS1 PHGDH CYTH3 SLC35F3 NUAK2 EDN3 TDRP KAT6B MRAP2 OSBPL3 PRPF38A TMEM100 CADM4 PBK ANK1 RPL39L CDCA3 FBL NCAM1 HLTF WNT8B JAZF1 DUT PRPSAP1 ORC6 IL11RA LLGL2 SIRT5 KIF20A ARHGAP11A TROAP ABHD10 CLDN10 CDKN1B FGF10 PHTF2 KCNK1 SLC25A27 CEND1 SGPL1 ITM2C RACGAP1 CDCA7L NDC1 TMT1A IGF1 RGS3 TAC3 ASF1B TUB UACA OPN3 ODF2 SNED1 PATZ1 SERPINF1 KIF22 SLC8B1 TAFA5 CDON TULP3 RORA GCHFR SHMT1 NPM3 EIF2B5 ZNF618 MIA DNALI1 EGLN3 SVIP LBR MGME1 PLXDC2 ASRGL1 PRIMPOL GJA1 PHYH KNSTRN DHFR ENDOV MTSS1 ARPIN-AP3S2 MYO5C UBE2T ARHGDIB CD302 AURKB EFNA1 TRAPPC6A MYMK RAB17 RGS5 SLC25A25 CXADR SPAG5 CCNB2 ALKBH7 PPP1R13B GHR CLSTN2 ZNF385D
